Paper: PMC5763425
Gene lists read by software from the paper's tables and supplementary files (Rummagene). Names were converted to human gene symbols, whatever the organism studied; row order is not kept.

Column: 12920_2017_307_MOESM16_ESM.xlsx-Sheet1-Unnamed_1
Caption: divided by the prognostic signature is 1.92 (95%CI 1.36–2.70), and the corresponding p-value is 1.**16**  The control signature of ovarian cancer. The signature contains the same number of DNA methylation sites with our prognostic genes. The sites in the signature are the most significant ones with the prognostic risks of cancer patients. (XLSX 13 kb)
Genes (62): LGALS1, RSRC1, SLC33A2, LRRN4CL, KLK7, XKR8, ISOC2, KDM8, NPPA, CHFR, DDX27, PTN, GCC2, SLC16A10, VAV2, NUP210, SELENOP, TMEM160, PRDM12, SLC6A6, ELN, EHD2, GPR37L1, FGF17, ZNF606, ITGB8, ESRRG, PDX1, PRRG4, CMTM2, RAP1GDS1, CRIP3, MTFR2, YTHDC2, CATSPERG, HNRNPM, ALOX12, RUFY3, FKBP1A, PIP4P2, GPX3, ACVR1C, LY75, IRX5, PRSS22, BRD1, KCNIP3, TSPEAR, SETMAR, PNPO, ALKBH3, EPHA1, KCNC2, GPR176, CPNE9, ZNHIT3, DDX1, DOCK9, TXNDC15, PPA2, SNUPN, EIF1AX

Column: 12920_2017_307_MOESM17_ESM.xlsx-Sheet1-Unnamed_1
Caption: HR of 3.54 and p-value of 1.10E-3 (Fig. 4b). The control signature (Additional file **17**)  The control signature of breast cancer. The signature contains the same number of DNA methylation sites with our prognostic genes. The sites in the signature are the most significant ones with the prognostic risks of cancer patients. (XLSX 15 kb)
Genes (56): ROGDI, GGT7, RSPH9, RRAGC, DEGS2, FGF12, GNA11, PTGIS, MAF, FAM241B, TBPL2, TOM1, FANCE, LCA5, NDUFB8, CUL2, SPTLC2, PHLDB1, PRSS22, ZRSR2, RMND5A, GSS, JPH3, AGPAT3, ATP1B2, AMPD2, GHDC, HIF1AN, NT5C, EXOSC10, IL4R, NLE1, FLOT1, STEAP2, ZNF747, ENTPD2, OLA1, PPM1A, EPHA3, ERC1, ARC, PAXX, CAMK1, TDP1, UBXN10, RPS19BP1, JAKMIP1, HDAC7, IL34, NOP2, HAP1, ZBTB21, SUSD3, IP6K1, FRMD6, CIITA

Column: 12920_2017_307_MOESM18_ESM.xlsx-Sheet1-Unnamed_1
Caption: are 1.76 (0.0025) and 1.55 (0.014) respectively. Based on the control signature (Additional file **18**)  The control signature of glioblastoma multiforme. The signature contains the same number of DNA methylation sites with our prognostic genes. The sites in the signature are the most significant ones with the prognostic risks of cancer patients. (XLSX 15 kb)
Genes (67): POMC, ATP5MC2, TOM1L1, TRH, SGPP2, SLC26A8, ZCCHC12, AXIN1, CD74, CACNA1G, TNFRSF1B, SPINK2, TINAGL1, TMEM130, AKR7A3, ERBB3, CSMD3, PIM2, ADSS1, GJD2, MAOB, CACNA2D1, RASGRP2, CALHM2, SLC2A2, LIMS2, RBP1, MBD3L1, COL1A1, HLA-C, RHOBTB1, CCDC183, ADAMTS2, PLLP, DYNLT3, HLA-A, KIFC2, ZPBP, ZNF696, USP4, PLEKHG2, GAL, TNFRSF18, ALDH1A3, A4GALT, KRT7, CACNB2, CD40, OBSCN, REM1, OCLN, PTGR1, EML2, PTPRT, KLHL35, ACTG1, HLA-E, ESR2, KLHL26, GBP3, FBN2, RPSA, ARL11, GSX2, C1orf115, PACSIN1, TCIRG1

Column: 12920_2017_307_MOESM15_ESM.xlsx-Sheet1-Unnamed_1
Caption: 14: Table S13, were selected as the gene signature of glioblastoma multiforme (Additional file **15**)  The prognostic genes of glioblastoma multiforme. (XLSX 14 kb)
Genes (60): ALPP, GNL2, ALDH1L1, TPSB2, ITGAV, COL19A1, DCHS2, CNOT3, PPIH, IL1R1, ZP2, RASGRP2, FSTL1, MERTK, PDGFRL, CCND2, BMPER, BNC1, ARTN, FHL2, AZGP1, ZC2HC1A, PSMB4, ACTL6B, PKP2, SACM1L, FHOD3, NPM3, CLPS, LIPC, PPP1R15A, ACOT4, MGAT3, PLEK, TTLL1, VILL, MSX1, PRKAG2, SLC66A3, KCNAB1, ETF1, SLC44A3, YAE1, PHLDA2, IYD, FGFBP3, UTP3, SOWAHA, PRPF38B, PPM1J, TMEM9B, SLC22A3, RAB3D, KRT24, RAB25, LRRN2, PODXL, ATP5MJ, USP25, ANP32A

Column: 12920_2017_307_MOESM13_ESM.xlsx-Sheet1-Unnamed_1
Caption: breast tumor samples, were selected as the prognostic signature in breast cancer (Additional file **13**)  The prognostic genes of breast cancer. (XLSX 13 kb)
Genes (52): CLEC2D, ZNF497, TNS1, COL23A1, PAPOLA, SPARCL1, CMKLR2, XRN1, WFDC5, SPRYD7, HMGCS1, ZNF688, ISL1, DYNC2LI1, GGCT, JPH2, USP10, SLC43A3, PSIP1, SIRPA, C1GALT1C1, PTGIR, CORIN, ZFYVE26, NRP2, PIK3R4, ZNF212, MYL2, CIPC, SMPDL3A, CDKN2C, NEK6, POMK, IL1B, IL36G, RPS15, ATP6V0B, KRT8, C19orf53, SORCS3, PCNP, FBXO30, TBC1D3C, SLC4A3, CAP1, TXLNA, NFE2L2, FIBCD1, TMEM92, SLC6A20, STK10, DNAAF4

Column: 12920_2017_307_MOESM11_ESM.xlsx-Sheet1-Unnamed_1
Caption: 76 DNA methylation sites were selected by a threshold of p-value <0.05 (Additional file **11**)  The prognostic genes of ovarian cancer. (XLSX 13 kb)
Genes (60): C5orf24, MSH5, NOP16, RGS20, EYA4, HMGN5, RAP1GDS1, CLCN4, SNX15, GPR150, HS3ST1, REEP6, CTRL, KDM4C, OXGR1, VPS13B, BMP3, ADSS1, LGALS1, MED21, EMP3, BRD1, CD55, CYTL1, CIITA, GATAD2B, C5, CNMD, JAKMIP2, RSPH6A, ST3GAL1, CSRP1, LNX1, CRB1, CCZ1B, RGL3, SH3BGRL3, EPHA1, ELOVL3, PHF2, RBBP8NL, PTN, SLC7A11, PNPO, MAFB, WNT3, HLA-DMB, EHD1, PANX2, OTULINL, SCGB1D1, HOMER1, CMTM2, CUL5, RAB42, ZNF438, CEBPG, HPD, MESP1, CCDC88B
